Paper: PMC3026436
Source: Rummagene, which extracts columns of genes from supplementary tables. Genes are given as human symbols even where the study used another organism, and not in the table's order.

Column: v1.xml-Table_1-Gene_symbol
Genes (9): ELAVL4, FFAR1, GCK, KCNK16, PRSS1, REG1A, SLC30A8, SYT4, UCN3
